Paper: PMC9700897
Source: Rummagene, which extracts columns of genes from supplementary tables. Genes are given as human symbols even where the study used another organism, and not in the table's order.

Column: 11658_2022_405_MOESM3_ESM.xlsx-Status_OK-gene; 11658_2022_405_MOESM3_ESM.xlsx-NOTEST-gene
Caption: Association for Molecular Pathology Guidelines [55] as a variant of likely pathogenic (Additional file **3**)  Additional file 3: Statistically significant differences in gene expression were detected using RNA-Seq for 9 transcripts, whose expression was decreased only for patient RK vs the healthy control (CtrlH). Statistical significance was accepted as a p-value of < 0.05 used for most analyzes besides NGS analysis where the FDR corrected p-value, q-value of < 0.05 was considered as significant
Genes (9): NOP56 CHEK1 MEST UBE2E1 CDK1 CLDN6 APOE BEX3 ATF3

Column: 11658_2022_405_MOESM1_ESM.docx-9-Gene_Symbol
Caption: skin and a high hard palate, splenomegaly, jaundice, increased bilirubin, reticulocytosis, and anemia (Table **1**)  Additional file 1: Supplementary figures and tables. This file contains supplementary materials: Figure S1.1 Constructs used to analysis of the post-transcriptional activity of the 3'-UTR regions of the human RBC’s specific nucleotidase isoform. Figure S1.2 A. Primer sequences for bisulfite sequencing PCR (BSP) used for detecting converted templates. B. Sequencing chromatogram for patient RK. Bisulfite converted DNA showing full conversion C → T in the CpG-rich fragment of the NT5C3A gene. The absence of a C-peak indicates the absence of 5-methylcytosine (5mC). Figure S1.3 Analysis of the workflow applied to prioritize variants found in the whole-exome sequencing (WES) data from the probands. Figure S1.4 The rare NT5C3A gene mutation (rs1227859962) is associated with pyrimidine-5′-nucleotidase deficiency. Fragment of sequencing traces of the NT5C3A gene in an affected patient (RK and MK) and asymptomatic family member (EK and AK). Figure S1.5 Functional analysis. A. Significant decline in enzymatic activity in HA patients’ erythrocyte hemolysate (erythrocytes) caused by lack of cytosolic pyrimidine 5ʹ-nucleotidase. B. Purine/pyrimidine ratio measurement in erythrocytes. HA patients demonstrated 2–2.5 times lower (1.26 ± 0.09) ratio than the control (Ctrl) group (3.04 ± 0.55). Figure S1.6 According to the AlphaFold Protein Structure Database (AF-A0A090N7U2-F1) the substrate binding site (marked in red) (NM_001166118.3:Ser152Ala153) and the phenyl-alanine crucial for both HA patients (NM_001166118.3:Phe149; marked in pink) are located in the β4 strand of the reticulocyte 5ʹ-nucleotidase (NM_001166118.3: 199-155aa; VFIFSAGI). Table S1.1 Blood test results of the studied HA patient (RK). Table S1.2 PCR primer sequences used for NT5C3A genotyping. Table S1.3 PCR primer sequences used for amplification of the transcript variant 4 of the NT5C3A gene. Table S1.4 Primer sequences for bisulfite sequencing PCR (BSP) and control PCR (primers for gDNA) used for detecting converted/unconverted templates. Both primer pairs were homologous to sequences with a similar chromosomal location. Table S1.5 Complete blood count (CBC) results of the studied family members. Table S1.6 Quality control of WES raw reads. Table S1.7 Summary of variants (mutations/polymorphisms) types of translation impact for all variants identified in both patients with HA. Table S1.8 Polymorphisms/mutations present in both brothers involved in RBC pathologies identified using the WES analysis of studied family members. Table S1.9 Comparison between quantity of mutated genes (mutations/polymorphisms present in both brothers) obtained from Exome-Seq analysis, and respective genes deposited in the UniGene NCBI databases: CD71++++ library (Lib.8975) and GPA++ library (Lib.11923). Table S1.10 List of variants whose frequency does not exceed 10% identified in the studied family usi [...]
Genes (9): AK1 NT5C3A HK1 GSS GCLC GSR ENO1 GPI HBB

Column: 11658_2022_405_MOESM1_ESM.docx-11-Gene_Symbol
Genes (71): UTP4 MED23 MAN2B2 LAMA2 FAT2 GBF1 RPS6KA3 GPRC5B ATP9B P2RX2 ALG12 KATNAL2 ARSD FNDC1 PKP3 GEMIN8 ADARB1 RTTN OFD1 DOCK9 RILPL1 TBL1X SMPD1 TRIM33 PCDH11X PHKA2 PDE4DIP MAP7D2 SYNE1 HCFC1 SORCS2 TMEM132D CARMIL1 HAUS6 PKHD1 OTOGL TLN1 VPS41 CMYA5 ATP6AP2 DST COL6A3 SEC14L5 TUB POLE ANXA6 MAP2K3 MYCBP2 OSBPL5 NOTCH2 REPS2 GPM6B GCM1 WWC3 SLC36A3 IST1 TNRC18 HDHD2 KIF17 MDN1 CHRNA1 MYO16 MUC6 MATN2 PARVB LMO7 CDH17 PUDP PKD1L3 POLA1 EYS

Column: 11658_2022_405_MOESM1_ESM.docx-14-Gene_Symbol
Genes (14): POLE GEMIN8 ABCB11 MAN2B2 SMPD1 NT5C3A CLGN MYCBP2 XK HCFC1 CTPS2 PUDP DOCK9 PELP1

Column: 11658_2022_405_MOESM1_ESM.docx-16-Gene_Symbol
Genes (6): NT5E NT5DC2 NT5C3A NT5C3B NT5C2 NT5C

Column: 11658_2022_405_MOESM1_ESM.docx-17-Gene
Genes (8): NT5M NT5C2 NT5C1B NT5C3A NT5E NT5C1A NT5C NT5C3B
